Gene lists read by software from the paper's tables and supplementary files (Rummagene). Names were converted to human gene symbols, whatever the organism studied; row order is not kept.

Genes (11): UBA7, C3, C4A, C2, ACKR2, CENPX, CFD, DIO2, C5, USE1, MAB21L3
Column: v1.xml-TABLE_1-Node_name; BRB3-16-e71759-s001.docx-1-Unnamed_0

Genes (10): MAB21L3, CENPX, USE1, C4A, DIO2, UBA7, ACKR2, C2, C3, C5
Column: BRB3-16-e71759-s001.docx-2-Node

Paper: PMC13563064
